Gene lists read by software from the paper's tables and supplementary files (Rummagene). Names were converted to human gene symbols, whatever the organism studied; row order is not kept.

Genes (20): ACOXL ADAM29 ANXA13 ASTN2 ATE1 ATXN1 BNC2 BTN2A1 CCDC170 CCDC88C CCDC91 CDKN2A CDYL2 CHMP4C CHST9 CMSS1 COL8A1 CRHR1 EBF1 FLACC1
Column: 1415-4757-GMB-47-02-e20230181-s6.pdf-0-Unnamed_1

Genes (39): EFR3B ESR1 FGF10 FGFR2 FILIP1L FKBP8 FTO GATAD2A GIPR HCN1 HOXD3 ITPR1 KCNU1 LMX1B LSP1 LYPD5 MLLT10 MRTFA MYL3 NBPF10 NBPF20 NRIP1 NSF PDE4D PEX14 PIP4K2A PRRX2 RAD51B RUSC1 SLC25A21 SLC4A7 STXBP4 SYNE1 TCF7L2 TERT TGFBR2 TNNT3 TNS1 TOX3
Column: 1415-4757-GMB-47-02-e20230181-s6.pdf-1-Unnamed_1

Genes (7): TTC28 WWC1 ZBTB38 ZFPM2 ZMIZ1 ZNF365 ZNF45
Column: 1415-4757-GMB-47-02-e20230181-s6.pdf-2-Unnamed_1

Paper: PMC11021043
